Paper: PMC11420905
Gene lists read by software from the paper's tables and supplementary files (Rummagene). Names were converted to human gene symbols, whatever the organism studied; row order is not kept.

Column: v1.xml-Table_1-LPA_receptor; v1.xml-Table_2-LPA_receptor
Genes (5): LPAR1, LPAR2, LPAR3, LPAR4, LPAR5
